Paper: PMC7884719 (part 4 of 4)
Gene lists read by software from the paper's tables and supplementary files (Rummagene). Names were converted to human gene symbols, whatever the organism studied; row order is not kept.

Column: 41598_2021_83348_MOESM3_ESM.xlsx-male_v_female-ACSL4
Caption: = positive sign, down in depression = negative sign is provided in Supplementary Table **1**  Supplementary Table 1
Genes (79): ALLC, ARHGAP10, ARID4A, ATP6V1H, B3GALT6, CACNA2D1, CALU, CAMSAP2, CCDC144A, CDC42BPA, CHD2, CPNE4, CSRNP3, DOCK9, EPCAM, FREM3, FUT9, FZD9, GATC, GNG2, GPR158, GPR26, GPR83, GRIA2, GRIN2A, HAPSTR1, HSD17B6, HTR2A, IRF4, ITGA9, KALRN, KCNJ15, LNPK, LRFN4, LRRC3B, LRRTM2, MBOAT2, MTX2, NAV1, NDUFS1, NRP1, NRXN1, NT5E, NUDT16, PAK3, PDGFRA, PDXDC1, PSD3, PTGER3, RBM15B, RNF145, RNF24, RYR2, SACS, SARM1, SLC24A1, SLC39A10, SLFN5, SORBS2, SPATS2, SQLE, ST8SIA3, TENM3, TLE3, TLN2, TMEM150C, TMF1, TRIM36, TSSK2, TTC17, VASH1, VCPIP1, VSTM2L, WIF1, ZBTB18, ZKSCAN2, ZNF362, ZNF618, ZNF654

Column: 41598_2021_83348_MOESM3_ESM.xlsx-MetaVolcano_results-Unnamed_14
Caption: = positive sign, down in depression = negative sign is provided in Supplementary Table **1**  Supplementary Table 1
Genes (423): AAK1, ABLIM2, ACOT11, ACP3, ACTA2, ADAM11, ADAM30, ADAMTS1, ADAMTS2, ADARB2, AFF2, AGAP1, AGFG1, AGO3, AGTPBP1, AHI1, AIF1L, AJAP1, AK9, AKAP13, AKIRIN2, ANGEL1, ANKFY1, ANKRD13A, ANKRD37, AOPEP, APC, APOC1, APOLD1, AR, ARC, ARHGAP36, ASAP1, ATF3, ATM, ATP1B3, ATP2B2, ATP2C2, ATP5IF1, BAG3, BCL11A, BCL11B, BDNF, BICDL1, BIN1, BMP2, BOK, BTG2, BTNL9, C10orf90, C15orf40, C18orf54, C1orf115, CACNB2, CADPS, CADPS2, CALD1, CAMK1D, CAMK1G, CAPSL, CARNS1, CAVIN1, CCN1, CCN2, CCNL1, CD22, CD24, CD84, CDHR1, CDK18, CDKN1A, CELF2, CELSR3, CERCAM, CERS6, CH25H, CHML, CHURC1, CITED2, CKS2, CLEC4A, CLSTN2, CNDP1, COL12A1, CREB5, CREM, CRH, CRYGS, CSMD1, CXCL14, DAZ4, DCP2, DDX52, DGKB, DHX8, DIP2B, DIRAS2, DLGAP2, DLGAP4, DNAJB1, DNAJB5, DNAJC12, DNAJC27, DSTYK, DUSP1, DUSP4, DUSP5, DUSP6, DYNC1LI2, EDIL3, EEF1D, EFHD2, EGR1, EGR2, EGR4, EIF1AX, ELAVL4, ELP5, EMC1, EMCN, EMSY, ENPP4, ERBIN, ERC1, ERICH1, ERMN, ETS2, ETV5, EXOC4, FAM124A, FAXDC2, FBXL5, FBXO9, FKBP11, FNDC3A, FNDC9, FNIP2, FOLH1, FOS, FOSB, FOSL2, FOXP1, FRA10AC1, FSTL4, FTCD, GAB1, GAB2, GABRA1, GAD2, GALNT15, GALNT2, GALNT6, GALNT9, GEM, GET1, GGCX, GLDN, GLS, GM2A, GNAI1, GNB5, GNG4, GPATCH4, GPR183, GPR6, GRIK2, GSTM1, GTF2H2C, HIPK2, HMGCS1, HSPA1B, HSPA5, HSPA6, HSPB1, HSPB3, HTR2C, IGF1, IQGAP1, IQSEC3, ITGA2, ITPKB, JAG1, JUNB, KAZN, KBTBD2, KCNB2, KCNH8, KCNIP2, KCNIP3, KCNK1, KCNQ3, KIAA1549L, KIF5A, KIF6, KLF12, KLF4, KLF6, KLK7, LACC1, LAMA4, LBP, LDHC, LEPROT, LMO4, LOC102724197, LPCAT2, LPCAT4, LRCH1, LRP8, MAF, MAN1A1, MAN2A1, MAP3K12, MAP6D1, MAP7, MAPK1IP1L, MAPK4, MCL1, MICAL2, MIDN, MIGA1, MMD2, MOBP, MOG, MPP3, MRO, MSI2, MT1G, MTURN, MYO1D, NET1, NEUROD6, NF2, NIM1K, NLN, NOL6, NPAS4, NPTX2, NR1D1, NR3C1, NR4A1, NR4A2, NR4A3, NRF1, NRXN3, NUDT3, NUMA1, OPRM1, OSBPL3, P2RX7, PAIP2B, PANK2, PAX7, PCDHB4, PCMTD1, PCSK1, PDE10A, PDE1C, PDE4D, PDE6B, PDK3, PDP1, PGAP1, PHKB, PHLDB2, PIAS1, PIEZO2, PIP4K2A, PKP4, PLA2G5, PLAAT3, PLEKHB1, PLLP, PLP1, PLPBP, PLXNA1, PLXNA2, POLK, PPBP, PPP1R15A, PPP1R3C, PPP2R2C, PRDM1, PRG2, PRKAG2, PRPH2, PRR18, PRRG1, PSEN1, PSIP1, PTGS2, PTPDC1, PTPN2, PTPRE, PVR, PXDN, RASGRF2, RBM3, RBMS1, RELN, RFX3, RGS1, RGS2, RGS4, RHBDL2, RHOJ, RLBP1, RND3, RNF150, RPH3A, RPS23, RUFY3, RXFP1, SAMD9, SAT1, SDHC, SEC14L2, SECISBP2L, SEL1L3, SELE, SEMA6A, SEPTIN4, SERP1, SERPINB9, SERPINH1, SERTAD4, SESN3, SEZ6L, SFTPC, SGCD, SGK3, SH3GL3, SH3PXD2A, SIK1, SLAIN1, SLC16A1, SLC25A16, SLC2A1, SLC2A3, SLC35D2, SLC38A1, SLC44A1, SLC4A4, SLC5A3, SLC6A15, SLC7A8, SMAD3, SMIM29, SMIM7, SNTB2, SORBS1, SPEF2, SPEN, SPRED1, SPRED2, SPRY1, SPRY2, SPRY3, SPRY4, SPTLC2, SRGN, SRRM4, SRSF7, SST, SSTR2, ST18, ST8SIA4, STK17A, STK40, STXBP3, SULF1, SVIP, SYNCRIP, SYNGR1, SYNPO2, SYT7, TAGAP, TAGLN, TCFL5, TCP11L2, TEF, TENT5C, TF, TFG, TJP2, TMEM120B, TMEM125, TMEM144, TMEM178B, TMEM50B, TMEM63A, TNIK, TNIP2, TOGARAM2, TRA2B, TRIB1, TRIB2, TTLL5, TTLL7, TUBB1, TXNIP, UACA, UBASH3B, UPF3A, USP2, USP31, UTRN, VEGFA, VGF, VTI1A, YPEL1, ZC3H15, ZDHHC11B, ZEB2, ZFP36, ZFYVE16, ZMIZ2, ZMYND8, ZNF160, ZNF544, ZNF704, ZNF805, ZNF831
